Gene lists read by software from the paper's tables and supplementary files (Rummagene). Names were converted to human gene symbols, whatever the organism studied; row order is not kept.

Genes (13): CACNG8, CADPS, COPA, CYFIP2, EEF1A1, FLNA, FLNB, GRIA3, GSTM5, HSPA1L, IGFBP7, RPS2, ZNF587B
Column: ijms-26-06837.nxml-Table_2-Gene

Paper: PMC12295206
